Paper: PMC4714943
Gene lists read by software from the paper's tables and supplementary files (Rummagene). Names were converted to human gene symbols, whatever the organism studied; row order is not kept.

Column: pone.0147455.s001.docx-2-Gene
Caption: There are errors in the published **S1 File**  Includes supplemental patient data; supplemental materials, methods, and patient selection methodology; supplemental results; supplement references, and 12 tables.Table A. Exclusion criteria for genetic testing in patients with a first degree relative with a pacemaker. Table B. HaloPlex NGS depth of coverage for Coriell and pacemaker samples.Table C. Selected HGMD and nonHGMD VUSs in pacemaker patients. Table D. Pacemaker variants filtering analysis and classification (number of variants). Table E. HGMD variants with disease association in pacemaker patients. Table F. Major co-morbidities at the time of pacemaker implantation in patients with ICCD or SSS without structural heart disease. Table G. Variant annotation file description. Table H. HGMD initial variant classification. Table I.Primers for Sanger/Big Dye variant confirmation. Table J. HaloPlex intra-run performance.Table K. Overall Performance of SNP variant calling in genotype known Coriell samples. Table L. Selective analyses of SNP performance in Coriell samples.(DOCX)  Click here for additional data file
Genes (22): ABCA1, ABCC9, ACADL, AGL, ALMS1, APOB, CACNB2, CALM1, COL1A2, COL3A1, DSG2, GLA, KCNH2, LDB3, MEF2A, MIB1, MYH7, SCN5A, SHOC2, TRDN, TRIM63, TRPM4

Column: pone.0147455.s001.docx-8-GENE
Genes (61): ABCC9, ACADL, ADAMTS2, AGL, ALMS1, ANK2, APOB, CACNA1B, CACNB2, CAVIN4, CETP, CHD7, COL3A1, COL5A2, CPT2, CREBBP, CRELD1, CTNNA3, DSC2, DSG2, DSP, ENG, EYA4, FBN1, FKTN, FLNA, FOXH1, FOXL1, GAA, GATA4, GLA, HADHA, JUP, KCNE5, KCNH2, LDB3, LDLR, MEF2A, MIB1, MYBPC3, MYH6, MYOCD, NDUFS7, NKX2-5, NOTCH1, NOTCH2, PBX3, PIGL, PLOD1, RYR2, SCN1B, SCN5A, SGCD, SHOC2, SYNE1, TCAP, TRDN, TRIM63, TRPM4, TTN, VCL

Column: pone.0147455.s001.docx-10-GENE
Genes (21): ABCC9, ACADM, ACADVL, ANK2, APOB, CACNB2, CALM1, COL1A2, CPT2, KCNH2, LDB3, LPL, MLYCD, NKX2-5, NODAL, NPPA, PCSK9, RYR2, SCN5A, TRIM63, TRPM4
